Paper: PMC12704576
Gene lists read by software from the paper's tables and supplementary files (Rummagene). Names were converted to human gene symbols, whatever the organism studied; row order is not kept.

Column: UEG2-13-2012.nxml-TABLE_2-Germline_pathogenic_variant_NGS
Genes (8): APC EPCAM MLH1 MSH2 MSH6 MUTYH PMS2 YES1

Column: UEG2-13-2012.nxml-TABLE_3-Tumour_characteristics
Genes (12): BRAF KRAS MLH1 MSH2 MSH6 NRAS PIK3CA PMS2 POLD1 POLE TP53 YES1
